Gene lists read by software from the paper's tables and supplementary files (Rummagene). Names were converted to human gene symbols, whatever the organism studied; row order is not kept.

Genes (35): CCL2, CCR7, CD163, CD19, CD1C, CD2, CD3D, CD3E, CD68, CD79A, CD86, CD8A, CD8B, CEACAM8, CSF1R, HLA-DPA1, HLA-DPB1, HLA-DQB1, HLA-DRA, IL10, IRF5, ITGAM, ITGAX, KIR2DL1, KIR2DL3, KIR2DL4, KIR2DS4, KIR3DL1, KIR3DL2, KIR3DL3, MS4A4A, NOS2, NRP1, PTGS2, VSIG4
Column: 41598_2025_Article_88964.nxml-Table_1-Gene_marker

Genes (31): BHLHE40, CCR7, CCR8, CD4, CD69, CX3CR1, CXCL13, CXCR3, CXCR6, DUSP4, FCGR3A, FGFBP2, FOXP3, GZMA, GZMK, HAVCR2, IFNG, IL2RA, IL7R, LAG3, LAYN, MYADM, SELL, STAT1, STAT4, STAT5A, STAT6, TBX21, TGFB1, TNF, TNFRSF9
Column: 41598_2025_Article_88964.nxml-Table_2-Gene_marker

Genes (137): ABCA1, ADORA2A, ADORA2B, AGER, AIM2, ARPC1A, ARPC1B, ARPC2, ARPC3, ARPC4, ARPC5, ATG101, ATG12, ATG13, ATG14, ATG16L1, ATG16L2, ATG3, ATG5, ATG7, AXL, BAIAP3, BECN1, CASP3, CCN1, CD14, CD24, CD300A, CD300LB, CD300LF, CD36, CD47, CGAS, CX3CL1, CX3CR1, DOCK1, EEA1, ELMO1, ELMO2, ELMO3, ENTPD1, GAS6, GULP1, HAVCR1, HAVCR2, HLA-A, HLA-B, HLA-C, HLA-F, HMGB1, ICAM1, ICAM3, IL18, IL18R1, IL1A, IL1B, IL1R1, IL33, IL36G, ITGAV, ITGB1, ITGB2, ITGB3, ITGB5, ITGB8, LAMP1, LAMP2, LILRB1, LRP1, MERTK, MFGE8, MON1A, MON1B, NR1H2, NR1H3, NT5E, OSBPL1A, P2RX1, P2RX3, P2RY1, P2RY2, P2RY6, PANX1, PECAM1, PIK3C3, PIK3R4, PLEKHM1, PPARG, PRKCE, PROS1, PTPN11, PTPN6, RAB5A, RAB5B, RAB5C, RAB7A, RAB7B, RILP, RPS6KB2, RUBCN, S100A4, S100A9, S100B, S1PR1, S1PR2, S1PR3, S1PR4, S1PR5, SIGLEC10, SIRPA, SPHK1, SPHK2, STAB1, STAB2, STING1, STX7, SYK, THBS1, THBS2, THBS3, THBS4, TIMD4, TLR2, TLR4, TLR9, TREM2, TRIO, TYRO3, UVRAG, VAMP7, WAS, WASF1, WASF2, WASF3, WASL, WHAMM, ZBP1
Column: 41598_2025_88964_MOESM1_ESM.xlsx-Table_2-Supplementary_Table_2_Efferocytosis-related_Genes

Genes (67): ADORA2A, BTLA, BTN2A1, BTN2A2, BTN3A1, BTNL3, BTNL9, CD160, CD209, CD226, CD27, CD274, CD276, CD28, CD40, CD40LG, CD47, CD70, CD80, CD86, CD96, CEACAM1, CTLA4, HAVCR2, HLA-A, HLA-B, HLA-C, HLA-DMA, HLA-DMB, HLA-DOA, HLA-DOB, HLA-DPA1, HLA-DPB1, HLA-DQA1, HLA-DQB1, HLA-DRA, HLA-DRB1, HLA-DRB5, HLA-E, HLA-F, HLA-G, ICOS, ICOSLG, IDO1, KIR2DL1, KIR2DL3, KIR2DL4, KIR3DL1, KIR3DL2, KIR3DL3, LAG3, LGALS9, PDCD1, PDCD1LG2, PVR, SIRPA, TDO2, TIGIT, TNFRSF14, TNFRSF18, TNFRSF4, TNFRSF9, TNFSF14, TNFSF18, TNFSF4, TNFSF9, VTCN1
Column: 41598_2025_88964_MOESM1_ESM.xlsx-Table_6-Supplementary_Table_6_Correlation_Between_NT5E_and_Immune_Checkpoint_Genes_ICGs

Paper: PMC11799229
